Gene lists read by software from the paper's tables and supplementary files (Rummagene). Names were converted to human gene symbols, whatever the organism studied; row order is not kept.

Genes (30): AIM2, CASP1, CASP3, CASP4, CASP5, CASP6, CASP8, CASP9, ELANE, GPX4, GSDMA, GSDMB, GSDMC, GSDMD, IL18, IL1B, IL6, NLRC4, NLRP1, NLRP2, NLRP3, NLRP6, NOD1, NOD2, PLCG1, PRKACA, PYCARD, SCAF11, TIRAP, TNF
Column: 41598_2022_8619_MOESM2_ESM.xlsx-Table_S1-TableS1_The_lists_of_included_pyroptosis_genes_in_the_study
Caption: reviews and studies, and these genes and their Entrez IDs are listed in Table **S1**  Supplementary Information 2

Genes (933): A1BG, A2M, AAMDC, ABCC3, ABI3, ACADVL, ACAP1, ACBD7, ACKR1, ACSF2, ACSL6, ACTA2, ACTB, ADA2, ADORA3, ADPRS, AEBP1, AGPAT2, AGTRAP, AIF1, AK2, AKR1A1, AKT3, ALDH16A1, ALOX5, ALOX5AP, ANAPC11, ANG, ANXA1, ANXA11, ANXA2, ANXA5, AP2S1, APBB1IP, APLNR, APOBEC3C, APOBEC3G, APOC1, APOC2, APOE, ARAF, ARHGAP15, ARHGAP30, ARHGAP4, ARHGAP45, ARHGAP9, ARHGDIB, ARHGEF1, ARID5A, ARMH1, ARPC1B, ARPC3, ARPC5, ARSA, ASAP3, ASIP, ATCAY, ATOX1, ATP5F1E, ATP5IF1, ATP5ME, ATP5MF, ATP5PB, ATP5PD, ATP6V0B, ATP6V0E1, ATRAID, ATRNL1, AURKAIP1, B2M, BACC1, BATF, BATF3, BCAM, BCAT2, BCL2A1, BCL2L12, BCL7C, BGN, BLNK, BLOC1S1, BLVRB, BOLA2B, BRI3, BST2, BTK, BUD31, C11orf24, C16orf89, C19orf53, C19orf81, C1QA, C1QB, C1QC, C1R, C1RL, C1S, C1orf122, C1orf162, C1orf54, C2, C3, C3AR1, C4A, C4B, C5AR1, CACNG2, CALHM6, CALR, CAMK2A, CAPG, CAPNS1, CAPS, CAPZB, CARD16, CARD19, CARD9, CASP1, CASP4, CAVIN1, CCDC106, CCDC107, CCDC152, CCDC57, CCDC88B, CCL2, CCL3, CCL3L1, CCL4, CCL5, CCN1, CCR1, CD14, CD151, CD163, CD300A, CD33, CD37, CD4, CD44, CD48, CD52, CD53, CD58, CD63, CD68, CD7, CD74, CD86, CD99, CDC26, CDC42EP5, CDK5R1, CEBPB, CEBPD, CELF3, CELF4, CEMP1, CFAP119, CFAP276, CFD, CFI, CH25H, CHCHD10, CHCHD5, CHGA, CHGB, CHI3L1, CHI3L2, CHMP2A, CIAO2B, CIB1, CIDEB, CIITA, CIMAP1B, CIMAP3, CITED1, CITED4, CKLF, CLEC11A, CLEC18B, CLEC2B, CLEC7A, CLIC1, CLU, CMTM7, CNN3, CNPY3, COL18A1, COL1A1, COL6A2, COL7A1, COMMD6, COPS9, COPZ2, CORO1A, COTL1, COX6B1, COX6C, COXFA4L2, CP, CPLX2, CPVL, CRIP2, CRYAB, CSF1R, CSF2RA, CSF3R, CSRP2, CST3, CSTA, CTNNBL1, CTSB, CTSC, CTSD, CTSH, CTSL, CTSS, CTSZ, CX3CR1, CXCL16, CXCR4, CYBA, CYBB, CYP21A2, CYP27A1, CYTH4, CYTL1, DAD1, DDAH2, DDB2, DDN, DEF6, DENND2D, DEPP1, DGKB, DHRS3, DIRAS3, DNAAF1, DNALI1, DNTTIP2, DPM3, DPP7, DUSP15, DUSP23, DYRK4, EBI3, ECHDC2, ECRG4, ECSCR, EFEMP1, EFEMP2, EGLN2, EGR1, EHBP1L1, EIF4EBP1, EIF4EBP3, ELOB, ELOVL1, EMILIN1, EMILIN2, EML3, EMP1, EMP3, ENG, ETHE1, EVA1B, EVA1C, EVI2B, FAAP20, FABP5, FABP7, FAH, FAM163B, FAM174C, FAM181A, FAM187A, FAM20A, FAM20C, FAM229A, FBP1, FBXO32, FCER1G, FCGBP, FCGR1A, FCGR2A, FCGR2B, FCGR2C, FCGR3A, FCGRT, FERMT3, FGFR2, FHL3, FLNA, FLNC, FLT3LG, FN1, FOLR2, FOXJ1, FPR1, FTH1, FTL, FUCA2, FUOM, FXYD1, FXYD5, GABRB3, GABRG2, GADD45A, GADD45B, GADD45GIP1, GAL3ST4, GAS6, GBA1, GBP1, GBP2, GBP3, GDF1, GDF15, GFAP, GFUS, GGT5, GLA, GLIPR2, GLMP, GLRX, GMFG, GMPR, GNB2, GNG12, GNG5, GNGT2, GNL2, GPNMB, GPR17, GPR34, GPR65, GPSM3, GPX1, GRN, GSDMD, GSN, GSTO1, GSTP1, GTF3A, GYPC, H2AJ, H2BC26, H4C1, H4C3, HAAO, HAMP, HAUS7, HAVCR2, HCK, HCLS1, HCST, HEBP1, HEPN1, HEXB, HLA-A, HLA-B, HLA-C, HLA-DMA, HLA-DMB, HLA-DOA, HLA-DPA1, HLA-DPB1, HLA-DQA1, HLA-DQB1, HLA-DRA, HLA-DRB1, HLA-DRB5, HLA-E, HLA-F, HM13, HMG20B, HMGCL, HMGN2, HMOX1, HOMER3, HPGDS, HSP90B1, HSPA6, HSPB1, HSPB6, HYI, ICAM1, ID3, IER2, IER3, IER5L, IFI16, IFI27, IFI27L2, IFI30, IFI35, IFI44, IFI44L, IFI6, IFITM1, IFITM2, IFITM3, IGFBP2, IGFBP4, IGFBP7, IGFLR1, IGSF6, IL13RA1, IL18, IL32, IL4I1, INA, INAFM1, INAFM2, INKA1, INPP5D, IRF3, IRF5, IRF7, ISG15, ISG20, ISOC2, ISYNA1, ITGAM, ITGAX, ITGB2, ITGB4, JOSD2, JPH3, JUNB, KCNIP2, KDELR1, KIF9, KPTN, KRTCAP2, L1CAM, LAIR1, LAMA4, LAMB2, LAMTOR2, LAMTOR4, LAMTOR5, LAPTM5, LAT2, LCP1, LGALS1, LGALS3, LGALS3BP, LGALS9, LGMN, LHFPL4, LILRA2, LILRB1, LILRB4, LMNA, LPAR6, LRMDA, LRP3, LRRC23, LRRC25, LSM10, LSM5, LST1, LTB, LTBR, LTC4S, LTF, LY86, LY96, LYL1, LYZ, MAD1L1, MAN1C1, MANF, MAOB, MAP3K6, MCOLN1, MCUB, METRN, MGP, MGST1, MGST2, MIA, MIB2, MICALL2, MICOS10, MIF, MIIP, MILR1, MMD2, MMEL1, MMP14, MMP23B, MMP24, MMP9, MNDA, MORN5, MOV10, MRC2, MRPL20, MRPL41, MRPL51, MRPL52, MRPL55, MRPS12, MRPS15, MS4A4A, MS4A6A, MS4A7, MSN, MSR1, MT1E, MT1F, MT1G, MT1M, MT1X, MT2A, MT3, MTCP1, MTLN, MUC1, MVP, MYDGF, MYL12A, MYL12B, MYL5, MYL6, MYO15B, MYO1F, MYO9B, MYT1L, NAGK, NAPRT, NAT14, NCF1, NCF4, NCKAP1L, NDUFA11, NDUFA3, NDUFB1, NDUFB2, NDUFC1, NDUFS5, NDUFS6, NDUFS8, NECAP2, NECTIN2, NEFM, NENF, NFATC4, NICOL1, NINJ1, NKG7, NLRC5, NMB, NME1-NME2, NMI, NMNAT2, NMRAL1, NNMT, NOP10, NOSIP, NPC2, NPEPL1, NPFF, NPIPA7, NRDC, NRSN1, NRXN1, NSG2, NT5C, NUCB1, NUDT1, NUDT14, NUPR1, OAS1, OLFML2B, OLFML3, OLR1, ORMDL2, OSCAR, OST4, OTOS, P2RX4, PARP10, PARP9, PARVG, PAXX, PCOLCE, PCSK2, PDCD5, PDE2A, PDLIM1, PDLIM4, PDLIM7, PDPN, PEPD, PET100, PFN1, PGAM2, PGLS, PGPEP1, PHF11, PHPT1, PI16, PIEZO1, PILRA, PLAAT3, PLAAT4, PLAU, PLAUR, PLCB2, PLD4, PLEK, PLEKHA4, PLP2, PLSCR1, PLTP, PLVAP, PLXND1, PMP22, PNPLA6, POLD1, POLD4, POLE4, POLR2I, POLR2J, POLR2L, POMGNT1, PPCS, PPDPF, PPIB, PPP1CA, PPP1R13L, PPP1R14A, PPP1R18, PRAM1, PRDX1, PRDX6, PRKD2, PRR13, PSENEN, PSMA5, PSMB10, PSMB3, PSMB4, PSMB8, PSMB9, PSME1, PSME2, PTAFR, PTGDS, PTGS1, PTPN6, PTPRCAP, PTTG1, PYCARD, PYGL, RAB13, RAB20, RAB32, RAB34, RABAC1, RAC2, RAMP3, RAPGEF4, RARRES2, RASAL3, RBM42, RBP1, RCN3, RDH5, REEP4, RELB, RENBP, RFXANK, RGS1, RGS10, RGS19, RHBDF2, RHOC, RHOG, RHPN1, RIMS1, RIMS2, RNASE1, RNASE2, RNASE4, RNASE6, RNASEK, RNASET2, RNF135, RNF181, RNPEPL1, ROM1, ROMO1, RPA3, RPH3A, RPL11, RPL13A, RPL18, RPL22, RPL27, RPL28, RPL35, RPL35A, RPL36, RPL36A, RPL37, RPL39, RPLP1, RPLP2, RPS10, RPS11, RPS14, RPS15, RPS16, RPS17, RPS19, RPS2, RPS20, RPS26, RPS27, RPS27L, RPS28, RPS5, RPS6KA1, RPS8, RPS9, RRAS, RTRAF, RUNX1, S100A1, S100A10, S100A11, S100A13, S100A16, S100A2, S100A3, S100A4, S100A6, S100A8, S100A9, S1PR3, SAMSN1, SAP25, SASH3, SAT1, SCAND1, SCIN, SCN3B, SCNM1, SCRT1, SDC4, SDF2L1, SEC11C, SEC61B, SEC61G, SELENOM, SELPLG, SERF2, SERPINA1, SERPINA3, SERPINB1, SERPINB6, SERPINE1, SERPINF1, SERPING1, SERPINH1, SERTAD1, SERTAD3, SEZ6L, SF3B5, SFRP4, SH3BGRL3, SH3TC1, SHANK2, SHKBP1, SIGIRR, SIGLEC10, SIL1, SIPA1, SLC11A1, SLC15A3, SLC16A3, SLC1A5, SLC27A3, SLC2A4RG, SLC2A5, SLC39A4, SLC4A2, SLC75A1, SLC7A7, SLC8A2, SLN, SLPI, SMCO4, SNAP25, SNRPD2, SOCS3, SOD2, SOD3, SP100, SPACA6, SPHK1, SPI1, SPOCD1, SPP1, SPSB2, SQOR, SRGN, SRM, SSR4, SSU72, ST14, STAB1, STAC3, STAT5A, STEAP3, STMN2, STX8, STXBP2, SULF1, SUSD3, SVBP, SVOP, SWI5, SYCE1L, SYK, SYMPK, SYNGR2, SYNM, SYT1, SYT4, TAGLN, TAGLN2, TBC1D1, TBXAS1, TCIRG1, TEAD4, TFPT, TGFB1, TGFBI, THEMIS2, TIMP1, TIPE2, TLR2, TM4SF1, TMC6, TMC8, TMEM109, TMEM119, TMEM147, TMEM151B, TMEM176A, TMEM176B, TMEM219, TMEM255B, TMEM54, TMEM59, TMEM91, TMSB10, TMSB4X, TMT1B, TMUB1, TNC, TNFAIP2, TNFRSF12A, TNFRSF14, TNFRSF1A, TNFRSF1B, TNFRSF6B, TNFSF13B, TNR, TNXB, TOMM6, TP53I13, TPPP3, TRAPPC1, TRAPPC5, TREM2, TREML1, TRIM67, TRIP6, TRPV2, TSPO, TUB, TUBB6, TWF2, TXN, TXNDC12, TXNDC17, TYMP, TYROBP, UBA52, UBA7, UBALD2, UBD, UBL5, UBXN11, UCP2, UNC93B1, UPP1, UQCC3, UQCC5, UQCR10, UQCRQ, UROD, VAMP5, VAMP8, VASN, VAT1, VAV1, VCAM1, VIM, VMO1, VSIG4, VSTM2A, VWA1, WAS, WDR46, WDR83OS, YIF1B, ZBTB48, ZDHHC12, ZFAND2B, ZFP36, ZMYND10, ZNF524, ZNF593, ZNHIT1, ZYX
Column: 41598_2022_8619_MOESM2_ESM.xlsx-Table_S4-Table_S4_The_differentially_expressed_genes_between_two_subclasses
Caption: reviews and studies, and these genes and their Entrez IDs are listed in Table **S1**  Supplementary Information 2

Genes (10): CASP5, CASP6, CASP8, GSDMC, IL1B, IL6, NLRP3, NOD2, PLCG1, SCAF11
Column: 41598_2022_8619_MOESM2_ESM.xlsx-Table_S7-Table_S7_The_lists_of_pyroptosis_genes_included_in_prognostic_model; 41598_2022_8619_MOESM2_ESM.xlsx-Table_S13-Table_S13_Results_of_drug_sensitivity_based_on_10_pyroptosis-related_prognostic_signature_genes
Caption: reviews and studies, and these genes and their Entrez IDs are listed in Table **S1**  Supplementary Information 2

Genes (1253): AASS, ABCC1, ABCC3, ABHD15, ABI3BP, ABRACL, ACSS3, ACTG2, ACTL6B, ACTN1, ADAD2, ADAM17, ADAM19, ADAM28, ADAM9, ADAMTS1, ADAMTS15, ADAMTS7, ADAMTSL4, ADGRL4, ADM, ADPRH, AFAP1L1, AGBL3, AGL, AHR, AIRIM, AJUBA, ALOX5, ALOX5AP, ALPK1, ALPK3, AMER3, AMIGO2, AMMECR1, ANG, ANGPT2, ANGPTL1, ANKRD22, ANKRD45, ANO6, ANTXR2, ANXA1, APOBEC3C, APOBEC3G, APOL4, APOL6, AR, ARAP3, ARHGAP11A, ARHGAP18, ARHGAP25, ARHGAP29, ARHGAP42, ARHGAP6, ARL13B, ARRDC3, ARSK, ASAP2, ASF1B, ASIC2, ATAD2, ATF3, ATP10D, ATP11C, ATP23, ATP7A, ATP8A2, ATP8B4, AURKA, AURKB, AVIL, AZU1, B3GALNT2, B3GNT5, B4GALT1, BARD1, BATF, BAZ1A, BBS12, BCAT1, BCL10, BCL2A1, BCL3, BCORL1, BHMT2, BICD1, BIN2, BIRC5, BLNK, BMAL2, BMF, BMP8B, BORA, BRCA1, BST1, BTBD19, BTK, BTN2A2, BTN3A1, BTN3A2, BUB1, BUB1B, C11orf87, C18orf54, C1QTNF4, C1RL, C1S, C1orf226, C1orf94, C20orf204, C21orf91, C3AR1, C4orf46, C5AR1, C5orf63, CA12, CA13, CA3, CA9, CABP1, CACHD1, CACNA1I, CACNA2D4, CACNG2, CACNG3, CALHM6, CALU, CALY, CAMK1G, CARD16, CARD6, CARMIL2, CASP1, CASP4, CASP6, CASP7, CASP8, CATSPERZ, CAV1, CAV2, CBLN2, CCDC112, CCDC146, CCDC169, CCDC18, CCDC181, CCDC40, CCKBR, CCL2, CCL5, CCN1, CCNA2, CCNB1, CCNB2, CCNE2, CCNJ, CCNJL, CCR1, CCRL2, CD163, CD180, CD248, CD2AP, CD300LF, CD302, CD36, CD44, CD48, CD53, CD58, CD84, CD86, CD93, CDC14A, CDC20, CDC42EP3, CDC6, CDC7, CDCA3, CDCA4, CDCA7, CDCA8, CDH1, CDH11, CDH22, CDK1, CDK2, CDK6, CDKN2B, CDKN3, CEBPA, CEMIP2, CENPA, CENPC, CENPF, CENPK, CENPL, CENPU, CEP135, CEPT1, CERKL, CFAP210, CFAP300, CFAP43, CFAP53, CFAP69, CFAP91, CFAP96, CFH, CFI, CHGA, CHI3L1, CHI3L2, CHIC2, CHRM1, CHST6, CIITA, CIMAP3, CIP2A, CKAP2, CKMT1A, CLCN5, CLDN7, CLEC18B, CLEC2B, CLEC2L, CLEC7A, CLIC2, CLVS1, CMTM1, CMTM6, CMTR2, CNGA3, CNKSR3, CNNM1, CNTLN, CNTNAP3B, CNTRL, COBLL1, COL11A1, COL12A1, COL1A1, COL1A2, COL22A1, COL27A1, COL28A1, COL3A1, COL4A1, COL4A2, COL5A1, COL5A2, COL8A2, COLEC12, CP, CPLX2, CPLX3, CPNE7, CPNE9, CPS1, CRB2, CRISPLD1, CROT, CRYM, CRYZ, CSMD2, CSPP1, CSTA, CTBS, CTHRC1, CTSS, CTTNBP2NL, CUX2, CXCL10, CXCL3, CXCL8, CXorf38, CYB5R4, CYB5R5, CYBB, CYP21A2, CYTIP, CYTL1, DAAM1, DAB2, DACH2, DBF4, DCBLD2, DCLRE1B, DDN, DDR2, DDX20, DDX60, DDX60L, DEGS2, DENND2D, DESI2, DIRAS3, DLEC1, DLL4, DNAAF1, DNAAF4, DNAAF5, DOCK11, DOCK2, DOCK7, DOCK8, DOK2, DOK3, DPEP1, DPYD, DR1, DRAXIN, DRC5, DSE, DTL, DTX3L, DUSP10, DUSP18, DUSP5, DYRK3, DZIP1L, E2F3, ECM2, ECT2, EDEM1, EDNRA, EEF1AKMT3, EFNA4, EFNB2, EGFLAM, EGR2, EHD4, EHHADH, EIF2AK3, EIF4E, ELF1, ELK3, ELK4, EMB, EME1, EMILIN2, EMILIN3, EML4, EMX1, EOGT, EPB41, EPCIP, EPHA10, EPHA2, EPSTI1, ERI1, ERLIN1, ESF1, ESPL1, ETV6, EVA1A, EVI2B, EXT1, EZH2, F13A1, F2R, FABP6, FAM111A, FAM114A1, FAM153A, FAM161A, FAM181A, FAM187A, FAM20A, FAM47E-STBD1, FAM91A1, FANCD2, FANCM, FAP, FAS, FBLIM1, FBLN5, FBN3, FBP1, FBXO30, FBXO5, FCGBP, FCGR2A, FCGR2B, FCGR2C, FCGR3A, FCMR, FEM1C, FGFBP2, FGL2, FIGN, FIGNL1, FILIP1L, FIRRM, FKBP14, FKBP7, FLNC, FLT4, FMO4, FMOD, FNBP1L, FNDC3B, FOSL1, FOXC1, FOXD1, FOXJ1, FOXM1, FOXO3B, FPGT, FPR1, FPR3, FSTL1, FYB1, FZD1, FZD2, FZD6, FZD7, G0S2, GAB3, GABPB1, GABRA1, GABRA5, GABRE, GABRG2, GALM, GALNT7, GALR1, GARIN1A, GAS1, GBE1, GBP1, GBP2, GBP3, GCLM, GDA, GDF15, GEM, GEN1, GGACT, GIMAP2, GINS1, GINS4, GJB6, GJC1, GK, GLI2, GLI3, GLIPR1, GLIS3, GLT1D1, GNAI3, GNG12, GORAB, GPC4, GPC6, GPHRB, GPNMB, GPR160, GPR183, GPR34, GPR61, GPR65, GPX7, GRB14, GRHL3, GRIN1, GRIN3A, GRTP1, GSAP, GSC, GTSE1, GXYLT1, H2AC20, HAS2, HBQ1, HEATR1, HELLS, HELZ2, HERC5, HESX1, HFE, HGF, HHEX, HIVEP3, HJURP, HK2, HK3, HLA-DOA, HLA-DQA1, HLA-DRA, HLX, HMGN4, HMOX1, HNRNPU, HOXD3, HOXD8, HPGDS, HPSE, HRH3, HS2ST1, HS3ST1, HSPA6, HSPB9, HSPE1-MOB4, HSPG2, HTRA3, HYCC1, ICAM1, IFI16, IFI30, IFI44L, IFIH1, IFT56, IGDCC4, IGFBP5, IGFBPL1, IGSF3, IGSF6, IKBIP, IKZF1, IKZF2, IL10RA, IL12RB1, IL13RA2, IL15RA, IL18BP, IL1R1, IL1RAP, IL2RG, IL4I1, IL6R, IQGAP2, IQSEC3, IRAK2, IRF1, IRX1, ISY1-RAB43, ITGA1, ITGA10, ITGA5, ITGAL, ITGB3BP, ITPRIP, ITPRIPL1, ITPRIPL2, JAK2, JRKL, KANSL1L, KCNA1, KCNC2, KCNE3, KCNE4, KCNJ11, KCNJ2, KCNJ4, KCNJ5, KCNK3, KCNK4, KCNK7, KCNMB1, KCNQ1, KCNT1, KCTD9, KDM5D, KDR, KHNYN, KIAA0040, KIF11, KIF15, KIF18B, KIF20A, KIF23, KIF2C, KIF4A, KIFC1, KIRREL1, KLF10, KLF11, KLHDC8A, KLHL4, KLRC4, KLRC4-KLRK1, LACC1, LACTB2, LAIR1, LAMA2, LAMC1, LATS2, LCA5, LCP2, LEFTY2, LHFPL2, LILRB1, LILRB2, LIMS1, LIPG, LKAAEAR1, LMNB1, LOXL1, LOXL2, LPAR4, LPAR6, LPCAT2, LPP, LRCH1, LRFN2, LRIG3, LRR1, LRRC17, LRRC25, LRRC26, LRRC39, LRRC40, LRRC55, LRRCC1, LRRK2, LRRN4CL, LRTM2, LSMEM1, LTBP1, LTBP2, LTF, LUC7L2, LUM, LXN, LYN, LYPD6, LYSMD3, LYST, LYZ, MAD2L1, MAL2, MAN1C1, MANEA, MAP3K1, MAP3K20, MAP3K7CL, MAP3K8, MAP7D3, MARS2, MARVELD1, MASP2, MASTL, MATK, MCM8, MCUB, MECOM, MELK, MFAP2, MFAP4, MGAT2, MGME1, MIS18A, MIS18BP1, MITF, MKI67, MLKL, MMEL1, MMP11, MMP14, MMP9, MMS22L, MND1, MNDA, MNS1, MORC4, MOSPD2, MOV10L1, MOXD1, MPEG1, MPPED1, MR1, MRE11, MREG, MS4A4A, MS4A6A, MS4A7, MSMP, MSN, MSR1, MSTN, MTBP, MTF1, MTMR11, MTX3, MX2, MYBL2, MYCBP, MYD88, MYO1G, MYO7A, MYOF, MYSM1, MYT1L, N4BP2, NABP1, NAMPT, NANP, NBPF11, NBPF14, NBPF15, NBPF20, NBPF3, NCAPG, NCAPG2, NCAPH, NCF2, NCKAP1L, NCKAP5, NDC80, NDE1, NEDD1, NEDD4, NEK2, NELL1, NEMP1, NEURL1, NEUROD2, NEXN, NFAM1, NFATC1, NFATC2, NFE2L3, NFIL3, NFKBIZ, NGB, NGFR, NHLRC2, NIBAN1, NID1, NID2, NMI, NOD1, NOXO1, NPM2, NPNT, NR2F2, NRROS, NSUN6, NUDCD1, NUF2, NUSAP1, OAS1, OAS2, OAS3, OASL, OIP5, OLFML2A, OLFML2B, OLR1, OSBPL3, OSCAR, OSM, OSMR, OTUD3, P2RY6, P3H2, PACSIN1, PAFAH2, PALM2AKAP2, PALMD, PARP14, PARP9, PARPBP, PATL1, PBK, PBX3, PCDH18, PCDHB16, PCDHB4, PCDHB7, PCDHB8, PCED1B, PCLAF, PDE3A, PDIA5, PDK3, PDLIM1, PDLIM3, PDPN, PGBD2, PGM2, PHACTR4, PHETA2, PHLDB2, PIAS3, PIEZO2, PIGM, PIGW, PIK3AP1, PIK3R5, PIMREG, PIRT, PKD2, PKIB, PKN2, PLA2G4A, PLAC8, PLAGL1, PLAGL2, PLAT, PLAU, PLAUR, PLBD1, PLCE1, PLCG2, PLEK, PLEKHA4, PLEKHA7, PLEKHF2, PLEKHG1, PLEKHG4, PLK4, PLK5, PLOD2, PLP2, PLPPR3, PLSCR1, PLXDC2, PMM2, PNMT, PODNL1, POGLUT3, POLE2, POLR1F, POPDC1, POU3F4, PPAT, PPIC, PPM1D, PPP1R3B, PRDM1, PRIM2, PRIMA1, PRKCG, PRLHR, PRMT6, PRMT8, PROB1, PROS1, PROSER3, PRPF38B, PRPS2, PRR11, PRSS23, PRSS3, PRXL2C, PSORS1C1, PTAFR, PTCH2, PTGS1, PTHLH, PTPN13, PTPN21, PTPN7, PTPRC, PTPRR, PTX3, PUS7, PVALB, PVRIG, PYGL, QNG1, QTRT2, RAB23, RAB27A, RAB32, RAC2, RAD18, RAD51, RAD51AP1, RAD54B, RAD54L, RAI14, RALGPS2, RAP2B, RASAL1, RASGRP4, RASSF3, RASSF5, RB1, RBFOX3, RBM12B, RBM41, RBM43, RBM47, RBMS1, RCC1, RCSD1, RDH10, RECQL, RELL1, REST, RFC3, RFESD, RFWD3, RGS16, RHOJ, RHPN2, RIBC1, RIIAD1, RIMS1, RIPK3, RIPOR3, RLF, RNASE2, RNASE4, RNF122, RNFT1, RNLS, RNPC3, ROCK1, RP2, RPE65, RPRML, RPS6KA3, RRM2, RSAD2, RSBN1, RTBDN, RTN4RL1, RUBCNL, RUNX1, RUNX2, RUNX3, RYR3, S100A3, S1PR2, S1PR3, SAMD13, SAMD9, SAMD9L, SAMSN1, SASH3, SCGB3A1, SCIMP, SCIN, SDC1, SEC22B, SEC24A, SEC24D, SECTM1, SERINC2, SERPINA1, SERPINA3, SERPINB8, SERPINE1, SERPINH1, SFRP4, SGO2, SH2B3, SH2D5, SHCBP1, SIGLEC1, SIGLEC7, SIGLEC9, SIMC1, SINHCAF, SIX1, SIX5, SKA3, SKAP2, SKP2, SLAMF8, SLC10A7, SLC11A1, SLC12A4, SLC16A4, SLC17A9, SLC1A5, SLC22A4, SLC22A6, SLC24A5, SLC25A24, SLC25A41, SLC25A43, SLC26A2, SLC2A10, SLC2A9, SLC30A3, SLC30A7, SLC32A1, SLC35A3, SLC35D1, SLC37A2, SLC38A11, SLC40A1, SLC44A5, SLC47A1, SLC47A2, SLC4A7, SLC66A3, SLC6A17, SLC6A6, SLC6A7, SLFN11, SLFN5, SLN, SMAD1, SMC2, SMC4, SMC5, SMC6, SMCR8, SMIM43, SNAI2, SNTB1, SOCS1, SOCS2, SOCS3, SOCS6, SOHLH1, SOWAHC, SP140L, SP4, SPAG1, SPICE1, SPIN4, SPMIP4, SPN, SPOCD1, SPON2, SPRED3, SPRY1, SPRY4, SPTSSB, SREK1, SRGAP2B, SRGAP2C, SRPX2, SRRM4, ST14, ST8SIA3, ST8SIA4, STEAP3, STK3, STK32B, STK38L, STXBP4, SULF1, SULT1C4, SUSD2, SV2B, SVIL, SVOP, SWAP70, SYCE1, SYDE1, SYK, SYNC, SYNPR, SYT13, SYT4, SYTL3, TAF1A, TAF1B, TAFA1, TANC1, TAS2R14, TBC1D10C, TBC1D3G, TBCCD1, TBR1, TBX15, TCEANC2, TCF19, TCF7, TCIM, TCP11L2, TEAD2, TEAD3, TEAD4, TENT5A, TES, TESPA1, TEX29, TFEC, TFPI, TGDS, TGFB2, TGFBR1, TGFBR2, TGFBR3L, TGIF1, THBS1, TIGAR, TIGD2, TIMELESS, TLR1, TLR2, TLR3, TLR5, TLR7, TM4SF18, TMEM106A, TMEM168, TMEM185B, TMEM220, TMEM35B, TMEM37, TMEM45A, TMEM64, TMEM69, TMEM87B, TMT1B, TNC, TNFAIP3, TNFAIP8, TNFRSF12A, TNFRSF19, TNFSF13B, TNNC2, TNNT1, TNNT2, TOR4A, TP53INP1, TPBG, TPX2, TRAF3IP3, TRAF5, TRAF6, TRAM1, TRAM2, TRDMT1, TREM1, TREML1, TRH, TRIM34, TRIM38, TRIM5, TRIM56, TRIM67, TRIP13, TRMT13, TROAP, TRPM7, TSPAN18, TSSK4, TSTD2, TTF2, TUNAR, TWIST1, TWSG1, TYMS, UBD, UBE2C, UCP3, UGCG, UNC13C, UNC5CL, URB2, USP1, USP18, UTP15, UTP20, VASN, VAV2, VCAM1, VCL, VEGFA, VIP, VRK2, WARS2, WDFY4, WDHD1, WDR3, WDR62, WEE1, WNT10B, WNT5A, WRN, WSCD2, WWTR1, YAP1, ZBED6, ZBTB21, ZBTB34, ZBTB39, ZC3H12A, ZFP69B, ZFR2, ZIK1, ZKSCAN4, ZMAT4, ZMYM1, ZNF107, ZNF112, ZNF155, ZNF180, ZNF181, ZNF182, ZNF19, ZNF20, ZNF217, ZNF222, ZNF224, ZNF225, ZNF229, ZNF230, ZNF234, ZNF235, ZNF256, ZNF267, ZNF28, ZNF304, ZNF311, ZNF347, ZNF354C, ZNF367, ZNF426, ZNF432, ZNF436, ZNF45, ZNF468, ZNF486, ZNF507, ZNF518B, ZNF546, ZNF547, ZNF548, ZNF550, ZNF552, ZNF570, ZNF571, ZNF578, ZNF585B, ZNF595, ZNF614, ZNF615, ZNF616, ZNF618, ZNF629, ZNF662, ZNF665, ZNF670, ZNF684, ZNF69, ZNF699, ZNF700, ZNF738, ZNF761, ZNF765, ZNF773, ZNF776, ZNF799, ZNF816, ZNF845, ZNF90, ZNRF2, ZSWIM4, ZWILCH, ZWINT
Column: 41598_2022_8619_MOESM2_ESM.xlsx-Table_S8-Table_S8_Differentially_expressed_genes_between_high-_and_low-risk_groups_in_CGGA_dataset
Caption: reviews and studies, and these genes and their Entrez IDs are listed in Table **S1**  Supplementary Information 2

Genes (651): ABCC3, ACSS3, ACTN1, ADAM19, ADGRE5, AEBP1, AJUBA, AK5, AKAP5, ALOX5, ALOX5AP, ALPK3, AMER3, AMIGO2, ANG, ANGPT1, ANGPT2, ANTXR2, ANXA1, ANXA2, ANXA2R, APOBEC3C, APOL1, APOL4, AQP1, ARAP3, ARHGAP11A, ARHGAP44, ARHGDIG, ASF1B, ASIC2, ATP2B3, ATP8A2, AURKA, AURKB, AVIL, B3GNT5, BCAT1, BCL2A1, BCL2L12, BEX5, BGN, BIRC5, BSN, BST2, BTBD19, BUB1, BUB1B, C11orf87, C19orf18, C1QL3, C1R, C1RL, C1S, C1orf115, C2, C3, C3orf80, C7orf57, CA3, CABP1, CACNA1B, CACNA1I, CACNG2, CACNG3, CALY, CAMK1G, CAMK2A, CAMK4, CAMKV, CAPG, CAPS, CARD16, CARMIL2, CARTPT, CASP1, CASP6, CAV1, CAVIN1, CBLN2, CBLN4, CCDC40, CCDC8, CCER2, CCK, CCKBR, CCL5, CCNA2, CCNB1, CCNB2, CCNL2, CD109, CD163, CD248, CD58, CD74, CD93, CDC20, CDC45, CDCA7L, CDCA8, CDH18, CDK1, CDK2, CDK5R2, CDK6, CDKN2C, CELF4, CENPF, CENPU, CFAP144, CFAP276, CFAP96, CFH, CFI, CHD5, CHGA, CHGB, CHI3L1, CHI3L2, CHN1, CHRM1, CHST6, CIITA, CIMAP1B, CIMAP3, CLCF1, CLEC2L, CLEC7A, CLIC1, CNGA3, CNNM1, CNTNAP2, CNTNAP5, COL11A1, COL14A1, COL1A1, COL1A2, COL22A1, COL28A1, COL3A1, COL4A1, COL4A2, COL5A1, COL5A2, COL5A3, COL6A2, COL8A2, COL9A3, CP, CPLX2, CPNE7, CPNE9, CRB2, CREG2, CRYM, CTHRC1, CXCL10, CYP4X1, DACH2, DAPL1, DDIT4L, DDN, DDX60L, DES, DIRAS2, DIRAS3, DMRTA2, DMTN, DNALI1, DNM1, DOC2A, DOK3, DPYD, DRAXIN, DYNC1I1, DYNLT5, ECHDC2, ECM2, EEF1AKMT3, EFEMP2, EGFR, ELAVL2, ELN, EME1, EMILIN1, EMILIN2, EMILIN3, EMP1, EMP3, ENC1, ENTPD2, ENTPD3, EPCIP, EPHB6, EPSTI1, EVA1C, F13A1, F3, FABP5, FAM111A, FAM114A1, FAM163B, FAM181A, FBLIM1, FBLN5, FBP1, FBXO17, FCGBP, FCGR2A, FCGR3A, FGFRL1, FKBP9, FLNA, FLNC, FMOD, FN1, FOLR1, FOSL1, FOXD1, FOXJ1, FOXM1, FPR3, FREM2, FRMPD4, FRRS1L, FSTL1, FZD2, FZD6, G0S2, GABRA1, GABRA5, GABRB2, GABRB3, GABRD, GABRG2, GAD2, GAS1, GBP1, GBP2, GBP3, GDA, GDF15, GJC1, GLT1D1, GNG12, GNG3, GPC3, GPNMB, GRIK1, GRIN1, GRIN2B, GRIN3A, GSAP, GSDMD, GTSE1, HAMP, HCN1, HECW1, HELZ2, HERC5, HJURP, HLA-DMB, HLA-DOA, HLA-DPA1, HLA-DPB1, HLA-DQA1, HLA-DQA2, HLA-DQB1, HLA-DQB2, HLA-DRA, HLA-DRB1, HLA-DRB5, HOXA5, HOXD9, HPCA, HPCAL4, HRH3, HS6ST3, HSPB6, HSPG2, HTR2A, IBSP, IFI44, IFI6, IFT56, IGF2, IGFBP2, IGFBP3, IGFBP5, IL13RA2, IL1R1, IL1RAP, INA, IPCEF1, IQGAP2, IQGAP3, IQSEC3, ISG15, ISLR2, ITGA2, ITGA3, ITGA5, ITGA7, ITGAL, ITGB4, KCNA1, KCNC2, KCNJ3, KCNJ4, KCNK3, KCNS1, KCNT1, KIAA0040, KIF18B, KIF20A, KIF2C, KIF4A, KIFC1, KLHDC8A, LAMA2, LAMB1, LAMC1, LATS2, LEFTY2, LGR6, LHX5, LIF, LOXL2, LRRN4CL, LRTM2, LSP1, LTF, LUM, LYZ, MAL2, MAOB, MAP3K7CL, MAP3K9, MAP7D2, MARVELD1, MATK, MCUB, MDM4, MELK, MEOX2, METTL1, MFAP4, MGP, MICALL2, MKI67, MMP14, MMP9, MORN5, MOXD1, MPPED1, MRC2, MS4A6A, MSN, MSR1, MT1M, MTMR11, MX1, MXD3, MXRA5, MYBL2, MYOF, MYT1L, NAMPT, NAPB, NCAPG, NCAPH, NDC80, NECAB1, NEFH, NEFL, NEFM, NEK2, NELL1, NEURL1, NEUROD2, NEUROD6, NFE2L3, NGB, NGEF, NGFR, NIBAN1, NID2, NLRC5, NNMT, NPM2, NPNT, NPTX1, NRGN, NRSN1, NSG2, NUF2, NUSAP1, OAS1, OAS2, OAS3, OASL, OCIAD2, OIP5, OLFM3, OPLAH, OSMR, OTOS, P3H2, PABPC1L, PACSIN1, PARP12, PBK, PCDHB7, PCLAF, PCOLCE, PCP4L1, PDE1A, PDGFA, PDGFD, PDLIM1, PDLIM4, PDPN, PHETA2, PHF24, PHYHIP, PIMREG, PIPOX, PIRT, PKIB, PLA2G2A, PLA2G5, PLAT, PLAU, PLAUR, PLBD1, PLEKHA4, PLK1, PLP2, PLSCR1, POSTN, PPIC, PPP2R2C, PPP4R4, PRAM1, PRKCB, PRKCG, PROM1, PRSS3, PSRC1, PTER, PTGFRN, PTPN5, PTTG1, PTX3, PVALB, PYGL, QNG1, RAB34, RAB3A, RAB3C, RAC2, RAD51AP1, RARRES2, RASGRF1, RBFOX1, RBFOX3, RBP1, RBP4, RDH10, RGS16, RGS4, RGS7, RGS7BP, RIBC1, RIMS1, RIMS2, RIMS3, RNASE2, RNF135, RPH3A, RRM2, RSAD2, RSPH1, RSPH4A, RUBCNL, RUNX1, RYR3, S100A11, S100A3, S100A4, S100A9, S1PR3, SAA1, SACK1D, SAMD9, SAMD9L, SCGB1D2, SCGN, SCIN, SCN2A, SCN2B, SCN3B, SCX, SDC1, SEC61G, SECTM1, SEL1L3, SERINC2, SERPINA1, SERPINA5, SERPINE1, SERPINF1, SERPING1, SERPINH1, SERPINI1, SERTM1, SFRP4, SH2D5, SHCBP1, SHISAL1, SIGLEC1, SKA3, SLAMF8, SLC11A1, SLC12A5, SLC13A4, SLC16A3, SLC17A7, SLC17A8, SLC2A10, SLC30A3, SLC32A1, SLC43A3, SLC4A10, SLC60A1, SLC6A17, SLC6A7, SLC8A2, SMC4, SMIM10L2B, SMIM43, SNAP25, SNAP91, SNCA, SNCB, SNCG, SOCS2, SOCS3, SOD2, SOHLH1, SP100, SPATA6, SPC24, SPEF1, SPINK8, SPOCD1, SPP1, SPRY1, SPRY4, SRPX2, SRRM4, ST14, ST8SIA3, STAB1, STEAP3, STK32B, STMN2, STX1A, SULT4A1, SV2B, SVOP, SYN1, SYN2, SYNC, SYNGR3, SYNPR, SYT1, SYT13, SYT16, SYT4, SYT5, SYT7, TACC3, TAFA1, TAFA2, TAGLN2, TBR1, TCEA3, TCIM, TCIRG1, TEAD2, TEAD3, TEAD4, TEKT1, TEKT2, TENT5A, TESPA1, TFCP2L1, TGFB2, TGFBI, TGIF1, THBS4, TIMP1, TK1, TLR2, TMEM130, TMEM132D, TMEM151B, TMEM176B, TMEM271, TMT1B, TNC, TNFAIP2, TNFAIP6, TNFRSF12A, TNFRSF19, TNNT1, TOP2A, TPX2, TREML1, TRIM67, TRIP6, TROAP, TSTD1, TTR, TUBA1C, TUBA4A, TUBB6, TUNAR, TYMP, TYMS, UBE2C, UBE2QL1, UPP1, VASN, VEGFA, VIM, VIP, VSNL1, VWA3A, WDR38, WDR90, WEE1, WNT10B, WSCD2, XKR7, XKR8, ZBTB42, ZMAT4, ZMYND10
Column: 41598_2022_8619_MOESM2_ESM.xlsx-Table_S9-Table_S9_Differentially_expressed_genes_between_high-_and_low-risk_groups_in_TCGA_dataset
Caption: reviews and studies, and these genes and their Entrez IDs are listed in Table **S1**  Supplementary Information 2

Genes (40): BCL7A, CADM2, CALD1, CAMKK1, CAPN5, CPEB3, CYP1B1, DPY19L1, EGFR, ELAVL2, EPHA2, EZH2, IKBIP, JAG1, KIF13A, KPNA2, LAMC1, LATS2, LTF, LYPLA1, LZTS1, MAP2K3, MEIS1, NAMPT, PRKCE, PTPRD, RHOC, SATB1, SHCBP1, SOD2, SPI1, SPRY2, STK40, TENT5A, TGFBI, TMEM100, TRIP13, TUB, WASF3, WEE1
Column: 41598_2022_8619_MOESM2_ESM.xlsx-Table_S12-Table_S12_Prognosis-related_mRNAs_in_the_ceRNA_network
Caption: reviews and studies, and these genes and their Entrez IDs are listed in Table **S1**  Supplementary Information 2

Paper: PMC8925295
